Paper: PMC7688949
Source: Rummagene, which extracts columns of genes from supplementary tables. Genes are given as human symbols even where the study used another organism, and not in the table's order.

Column: 41467_2020_Article_19733.nxml--Unnamed_1
Genes (6): ZNF831 FTO FGF5 SH2B3 MECOM FLT1

Column: 41467_2020_19733_MOESM7_ESM.xlsx-Sheet1-Unnamed_2
Caption: was significant for each maternal variant after accounting for the fetal effect (Supplementary Data **4**)  Supplementary Data 4
Genes (5): ZNF831 FTO SH2B3 MECOM FGF5
